Paper: PMC10290096
Source: Rummagene, which extracts columns of genes from supplementary tables. Genes are given as human symbols even where the study used another organism, and not in the table's order.

Column: 41598_2023_37312_MOESM1_ESM.xlsx-Table_S1-Unnamed_1
Caption: In this study, **1**  Supplementary Information
Genes (69): CPB2, CD14, PON3, F12, GPLD1, LRG1, SCN2A, HBB, C5, F10, C6, CFI, C8G, ITIH1, HRG, ITIH4, THBS1, ACTB, SHBG, C7, LTF, AGT, C2, SERPING1, JCHAIN, CP, CFB, APOA1, APBB1, APOA4, CPN2, VTN, MGAM, FCN1, APOB, APOM, ORM1, RBP4, TGFBI, ITIH2, FBLN1, F2, SERPINA5, AOC3, AFP, HGFAC, C8A, SERPINA3, FGG, FN1, SERPINC1, CLU, TFRC, ITIH3, AZGP1, FGA, PROS1, F5, C9, QSOX1, APOE, GC, CFP, C3, CPN1, APOH, LBP, TF, EIF4A2
